Paper: PMC13788090
Gene lists read by software from the paper's tables and supplementary files (Rummagene). Names were converted to human gene symbols, whatever the organism studied; row order is not kept.

Column: v1.xml-Table_2-Gene
Genes (6): BAK1 BAX BCL2 CASP3 PINK1 PRKN
